Paper: PMC9086533
Gene lists read by software from the paper's tables and supplementary files (Rummagene). Names were converted to human gene symbols, whatever the organism studied; row order is not kept.

Column: Table5.DOCX-0-genes
Caption: Click here for additional data file
Genes (13): ADORA2A CCL8 CHI3L1 CHST15 CXCL8 DEFA3 G0S2 GNLY IFITM1 IL1R2 MMP9 PROK2 S100A12

Column: DataSheet1.CSV--HALLMARK_EPITHELIAL_MESENCHYMAL_TRANSITION
Caption: Click here for additional data file
Genes (200): ABI3BP ACTA2 ADAM12 ANPEP APLP1 AREG BASP1 BDNF BGN BMP1 CADM1 CALD1 CALU CAP2 CAPG CCN1 CCN2 CD44 CD59 CDH11 CDH2 CDH6 COL11A1 COL12A1 COL16A1 COL1A1 COL1A2 COL3A1 COL4A1 COL4A2 COL5A1 COL5A2 COL5A3 COL6A2 COL6A3 COL7A1 COL8A2 COLGALT1 COMP COPA CRLF1 CTHRC1 CXCL1 CXCL12 CXCL6 CXCL8 DAB2 DCN DKK1 DPYSL3 DST ECM1 ECM2 EDIL3 EFEMP2 ELN EMP3 ENO2 FAP FAS FBLN1 FBLN2 FBLN5 FBN1 FBN2 FERMT2 FGF2 FLNA FMOD FN1 FOXC2 FSTL1 FSTL3 FUCA1 FZD8 GADD45A GADD45B GAS1 GEM GJA1 GLIPR1 GPC1 GPX7 GREM1 HTRA1 ID2 IGFBP2 IGFBP3 IGFBP4 IL15 IL32 IL6 INHBA ITGA2 ITGA5 ITGAV ITGB1 ITGB3 ITGB5 JUN LAMA1 LAMA2 LAMA3 LAMC1 LAMC2 LGALS1 LOX LOXL1 LOXL2 LRP1 LRRC15 LUM MAGEE1 MATN2 MATN3 MCM7 MEST MFAP5 MGP MMP1 MMP14 MMP2 MMP3 MSX1 MXRA5 MYL9 MYLK NID2 NNMT NOTCH2 NT5E NTM OXTR P3H1 PCOLCE PCOLCE2 PDGFRB PDLIM4 PFN2 PLAUR PLOD1 PLOD2 PLOD3 PMEPA1 PMP22 POSTN PPIB PRRX1 PRSS2 PTHLH PTX3 PVR QSOX1 RGS4 RHOB SAT1 SCG2 SDC1 SDC4 SERPINE1 SERPINE2 SERPINH1 SFRP1 SFRP4 SGCB SGCD SGCG SLC6A8 SLIT2 SLIT3 SNAI2 SNTB1 SPARC SPOCK1 SPP1 TAGLN TFPI2 TGFB1 TGFBI TGFBR3 TGM2 THBS1 THBS2 THY1 TIMP1 TIMP3 TNC TNFAIP3 TNFRSF11B TNFRSF12A TPM1 TPM2 TPM4 VCAM1 VCAN VEGFA VEGFC VIM WIPF1 WNT5A
